Paper: PMC12663402
Source: Rummagene, which extracts columns of genes from supplementary tables. Genes are given as human symbols even where the study used another organism, and not in the table's order.

Column: 41598_2025_Article_27124.nxml-Table_3-Gene_name
Genes (5): HIF1A, HSP90AA1, NFKB1, STAT3, TLR4
